Paper: PMC8761192
Gene lists read by software from the paper's tables and supplementary files (Rummagene). Names were converted to human gene symbols, whatever the organism studied; row order is not kept.

Column: 12195_2021_Article_704.nxml--Symbol
Caption: of differentially expressed genes between flow-stimulated and unstimulated HMECs (Fig. 2a), with more than **1**  List of genes upregulated more than 5-fold upon exposure of HMECs to fluid flowS100A7SPRR1ALCN2PI3SPRR2DIL1F9IGFL1NCF2GLRXS100PA2ML1CYP1A1S100A7ACYP4F3TMPRSS4SPP1CST6NDRG4IL8HMOX1ALDH3B2MAP3K8MAP2FUT3SLC16A14BSPRYTMPRSS11ESTEAP4CLDN4GUCY1B3CFBCYP4F11AGR2
Genes (33): IGFL1, S100P, TMPRSS4, CYP1A1, GLRX, SLC16A14, A2ML1, NDRG4, FUT3, STEAP4, BSPRY, GUCY1B1, SPRR1A, CXCL8, ALDH3B2, MAP2, NCF2, CST6, SPP1, CYP4F3, CFB, LCN2, S100A7A, TMPRSS11E, IL36G, MAP3K8, AGR2, HMOX1, PI3, S100A7, CLDN4, CYP4F11, SPRR2D
